Paper: PMC11471730
Gene lists read by software from the paper's tables and supplementary files (Rummagene). Names were converted to human gene symbols, whatever the organism studied; row order is not kept.

Column: Table_3.XLSX-All-Unnamed_8
Genes (85): ABCG1, ABLIM1, ADGRA2, ANKRD13D, ANKRD17, ARHGEF28, ARMH3, AUH, BDH2, BMP2, CATSPERD, CCBE1, CCDC93, CEP57, CHD2, CREG2, CWC15, CYP4V2, DDX3X, DEPTOR, ECHS1, EFNA5, ELP2, ERBIN, ESPL1, FAM234A, FAM76B, FUNDC1, G6PD, HIPK2, HOXA9, IER2, IGFBP7, IKBKG, ISM1, KIAA0753, KIAA0825, KLKB1, LDB1, LONP1, LRRC75A, MAN2A2, MNAT1, MTBP, MTG1, MYG1, NDUFAF2, NID2, NIPAL3, PAFAH2, PAK1IP1, PARVA, PFDN5, PHACTR4, POLR2B, PRC1, PREX2, PRRT4, PVR, RBM28, RGMA, RPL36, RPS6KA1, RPS6KA5, RRM2B, SEC11A, SGIP1, SKAP2, SLC10A3, SLC39A6, SMIM15, SP1, SPDYA, SREK1, STX10, TAF2, TASP1, TMEM14C, TTC1, UBR5, UNC45A, VEGFD, WDR43, WDR73, WLS
